Paper: PMC7712237
Gene lists read by software from the paper's tables and supplementary files (Rummagene). Names were converted to human gene symbols, whatever the organism studied; row order is not kept.

Column: mps-03-00064-s001.xlsx-esc2xhigh310tf-ensembl; mps-03-00064-s001.xlsx-esc2xhigh310tf-external_gene_x
Caption: Click here for additional data file
Genes (310): SOX8, ZNF519, ZNF488, ZNF134, ZNF443, ZNF684, ZNF92, ZNF114, ZNF845, SCAND3, SRF, FOXD3, ZNF195, ZNF551, TEAD4, HESX1, ZNF143, TET3, TCF15, TP73, ZNF660, GRHL2, ZNF254, ZNF670, ZNF141, TFCP2L1, BCL11A, FOXH1, SOX11, L3MBTL4, PURG, MYBL2, LIN28B, PKNOX2, ZNF493, ZNF689, ZNF273, NR6A1, ZNF121, TOPORS, MYC, ZSCAN10, ZSCAN2, HES6, TGIF1, HMGN3, ZNF607, MYB, ZBTB24, ZNF431, ZNF146, IRX2, ZNF331, MYCL, TERF1, ZNF483, HEY2, ZNF793, POU3F1, ZNF589, LIN28A, CBX2, ZNF577, E2F3, NFYB, FOS, ZNF775, ARID2, KLF15, ZNF567, ZNF582, E2F1, ZNF852, PATZ1, ZNF853, ADNP2, ZNF267, ZFP42, ZNF43, FOXA3, ZNF496, CHCHD3, HMGA1, ZNF813, SOX13, DMRTA1, ZSCAN31, ZNF486, ZC3H8, ZNF608, EMX1, ZNF691, E2F8, ZUP1, GMEB1, CXXC5, ZNF462, ZKSCAN3, SALL3, NR2F6, ZNF696, SOX2, HEYL, SOX3, ZSCAN16, ZNF675, MYCN, MAZ, POU5F1B, MTERF3, AHCTF1, DOT1L, DPF1, YBX1, SALL4, SKIL, ZNF761, DNMT1, THYN1, ZNF90, TFDP2, ZNF786, ZNF566, ARID3B, HES1, ZNF107, SALL2, RORB, KAT7, ZNF33A, ZNF860, ZNF239, ZNF766, ZNF311, ZNF569, MYRF, ZFP62, ZNF730, ZNF613, ZNF532, ZNF814, BPTF, ZNF281, SOX21, ZBTB12, TTF1, PRDM14, ZNF714, SOHLH2, ZNF48, ZNF202, LHX4, ZNF614, ZNF398, ZNF718, ZIC2, ZFP82, GRHL1, POU2F1, ZIC3, ZBTB9, ATF3, SPIB, CTCF, ZNF595, MTF2, ZNF682, HIF3A, TCF7L2, ZNF711, ELF3, ZNF669, ZNF765, HES3, BCL6B, ZFP69B, ZMAT1, ZNF713, ZNF93, ZBTB39, GRHL3, ZNF30, ZNF724, PA2G4, ZNF782, VENTX, TEAD2, NANOG, ZNF770, PRMT3, NFIB, ZNF418, ZNF345, MLXIPL, YBX2, KIN, ZNF155, ZNF649, ZNF85, YBX3, NFE2L3, ZNF687, ZNF883, ZNF544, ZNF212, GATAD2A, CEBPG, E2F5, FOXO4, NANOGP8, ZNF100, ZNF891, ZBED4, ZNF837, ZNF300, ETV4, ZNF678, ZNF66, TP53, ZNF787, ZNF574, ZBTB46, ZNF165, ZNF391, ZNF334, ZNF704, ZNF518A, KDM2B, POU5F1, SOX4, NPAS1, ZNF84, ZBTB3, FOXJ1, ZMAT4, ZNF552, ZNF232, THAP9, BCL11B, ZNF101, CASZ1, ZNF587B, ZBTB44, ZNF681, ZNF530, OVOL2, ZNF35, ZNF280B, ZNF708, NR5A2, AKAP8L, TCF3, ZNF850, PRR12, ZNF219, ZNF423, ZNF177, ZNF22, ZNF878, ZNF616, TCF7L1, ZNF154, ZNF57, FEZF1, ZNF74, ZIK1, ZIC5, HIC2, ZNF620, TFAP4, TET1, FOXI3, ZFHX2, ZNF644, ZNF260, ZNF525, OVOL1, RFX3, SALL1, ZBTB8B, CEBPZ, ZNF253, ZNF695, IRF6, ZNF91, SAFB, ZNF721, KDM5B, FOXO1, ZNF8, ZNF680, SNAI3, SP4, ZNF732, ZSCAN21, ZNF397, FBXL19, NKX1-2, NFXL1, ZNF286A, ZNF256, ZNF296, ZNF138, CUX2, ZNF485, CREB3L4, ZNF385C, ZNF124, TGIF2, SOX15
